Paper: PMC11295574 (part 4 of 13)
Gene lists read by software from the paper's tables and supplementary files (Rummagene). Names were converted to human gene symbols, whatever the organism studied; row order is not kept.

Column: mmc3.xlsx-Table_S3-Unnamed_15
Genes (1213): AACS, AADACL4, AANAT, ABCB9, ABCC12, ABCC8, ABHD12B, ABHD8, ABLIM2, ACAP3, ACCSL, ACRV1, ACTN1, ACTN4, ACVR1C, ADAD2, ADAM11, ADAM29, ADAM8, ADAMTS16, ADAMTS2, ADAMTS3, ADAMTS8, ADCY9, ADCYAP1, ADGRA2, ADGRB2, ADGRD2, ADGRL2, ADPRHL1, ADRA1B, ADRB1, ADRB3, AGBL4, AHRR, AHSG, AICDA, AIFM2, AJAP1, AK8, AKAP12, AKAP5, ALB, ALDH3B2, ALDH8A1, ALKAL2, ALLC, ALOX12B, ALOX15, ALS2CL, AMY2A, ANKK1, ANKRD1, ANKRD18B, ANKRD24, ANKRD30A, ANKRD30B, ANKRD33B, ANKRD34C, ANKRD35, ANKRD42, ANKRD62, ANO3, ANXA11, ANXA13, AOC3, AP1S3, AP5B1, APOL2, AQP3, AQP7, AQP8, AQP9, ARAP3, ARC, ARGFX, ARHGAP10, ARHGAP26, ARHGEF3, ARL17B, ARMC3, ARMC9, ARRDC2, ART3, ASB18, ASB2, ASCL5, ASGR2, ASIC2, ATAD3A, ATF7IP2, ATP2B1, ATP2B2, ATP4A, ATP6V1B1, ATP8B2, ATRNL1, AUNIP, AVIL, AVP, AXIN1, B4GALNT3, B9D1, BAIAP2, BAIAP3, BATF3, BBS5, BCR, BDH1, BDNF, BEGAIN, BFSP1, BHLHE40, BHMT2, BICC1, BICDL2, BMAL2, BMP8A, BMPER, BRINP2, BSN, BSND, BTBD10, BTBD19, BTBD9, C10orf67, C11orf21, C13orf42, C19orf67, C1QL2, C1RL, C1orf146, C20orf173, C2CD4C, C2orf78, C3orf52, C4orf50, C4orf54, C5orf47, C6orf141, C8orf74, C8orf90, CA10, CA11, CA4, CA7, CABP1, CACNA1F, CACNA1S, CACNG3, CADPS2, CALHM1, CALHM2, CALML6, CALU, CAMK1D, CAMK1G, CAMK2A, CAMK4, CAMKK1, CAMKK2, CASQ1, CATIP, CATSPER1, CBARP, CBFA2T3, CBLN2, CCDC178, CCDC22, CCDC24, CCDC30, CCDC57, CCDC88C, CCDC9, CCL26, CCN1, CCNO, CCNYL1, CCR3, CD200R1, CD244, CD3E, CDC20, CDC25B, CDC37L1, CDC40, CDC6, CDCP2, CDH12, CDH18, CDH22, CDK5RAP1, CDYL2, CELF6, CEMIP2, CERKL, CERS3, CES4A, CFAP221, CFAP299, CFAP46, CFAP52, CFAP54, CFAP57, CFAP61, CFAP65, CFAP73, CFAP74, CFAP92, CFAP99, CHAF1B, CHGB, CHN1, CHRDL2, CHRM3, CHRNA1, CHST13, CHST8, CIB4, CIDEA, CIMAP2, CIMIP1, CIMIP2C, CIMIP5, CKMT2, CLEC10A, CLEC2L, CLEC4F, CLRN2, CLRN3, CLSPN, CLSTN3, CMKLR2, CMTM2, CMTM4, CMYA5, CNGA3, CNGB1, CNKSR2, CNOT12, COL10A1, COL23A1, COL24A1, COL27A1, COL2A1, COL5A1, COLEC11, COLQ, CORO2B, COX7A2L, CPNE4, CPNE5, CPNE8, CPNE9, CPO, CPT1C, CPXM2, CRACDL, CREG2, CRHR1, CRLF1, CRTC1, CRY2, CRYBA4, CRYBB1, CRYBB3, CRYGN, CRYL1, CRYM, CT55, CTDSPL, CTNNAL1, CTXN3, CUX2, CYP24A1, CYP2A7, CYP3A43, CYP46A1, CYP4A22, CYP4F2, CYP4Z1, CYP7A1, CYP8B1, CYS1, DAGLA, DBF4B, DCAF6, DCDC1, DCDC2, DCLK3, DCST2, DCT, DDAH1, DDRGK1, DDX51, DEFB135, DENND2C, DENND3, DGKA, DGKB, DGKG, DGKI, DGKZ, DIAPH2, DLGAP2, DLGAP3, DLX4, DMKN, DMRT3, DMTN, DNAAF1, DNAH1, DNAH6, DNAH9, DNAJB13, DNAJC5G, DNMT3A, DOC2A, DOK6, DPH1, DPPA2, DPRX, DPT, DPYS, DRC11, DRC7, DRD1, DRGX, DRP2, DSC1, DSG3, DSN1, DUOXA1, DUSP5, DUSP6, DUSP9, DUXA, DYTN, E2F3, EBF2, EFCAB12, EFCAB8, EFCC1, EFHC2, EFR3B, EGR1, EGR2, EGR3, EGR4, EHD2, EHF, ELANE, ELF3, EML6, EMX1, ENC1, EPB41L2, EPB41L3, EPB41L4B, EPHA10, EPHA4, EPHX4, EPN3, ERCC1, ERICH6, ETS2, ETV4, ETV5, EXPH5, EXTL1, F5, FADS6, FAM110C, FAM153A, FAM163A, FAM178B, FAM187B, FAM194C, FAM209B, FAM237A, FAM78A, FAM90A26, FANCA, FAP, FATE1, FBLN7, FBXL18, FBXO16, FBXO32, FBXO33, FBXO34, FBXO40, FER1L6, FETUB, FFAR4, FGF23, FGF5, FHIP1A, FHL2, FLACC1, FNDC9, FOLR3, FOSB, FOSL2, FPR2, FREM3, FRMD6, FRMD8, FSIP1, FSTL4, FXYD5, FYB2, GABRA6, GABRG2, GAGE10, GALNT17, GALNT3, GALNT5, GALNT9, GALNTL5, GARIN1B, GATB, GCKR, GCNT4, GDA, GDF6, GFOD1, GGTLC1, GJB3, GLB1L3, GLIS1, GLP2R, GLRA3, GLS2, GLT1D1, GML, GNB5, GNG13, GOT1L1, GP9, GPAT2, GPAT3, GPR19, GPR20, GPR26, GPR55, GPR78, GPX3, GREB1L, GRHL1, GRIA4, GRIK4, GRIN2A, GRM1, GRM2, GSDMA, GSDMB, GSE1, GSG1L, GSG1L2, GSTO2, GYPB, GYPE, HABP2, HAO2, HDC, HECW1, HEMGN, HERC6, HGD, HHAT, HHIPL1, HIPK4, HLF, HOMER1, HOPX, HPCAL1, HRCT1, HRH1, HRH2, HS6ST1, HS6ST3, HTR1E, HTR2A, HTR3B, HTR4, HTR6, HYAL4, HYDIN, HYKK, ICAM5, IDO2, IFNLR1, IFT122, IGSF21, IGSF22, IGSF9B, IHO1, IL17D, IL27, IL36R, IL4I1, IL6R, IL9R, IMPG1, INCENP, INHBA, INKA2, INSL5, INSYN2B, INTS1, IPO5, IQCF1, IQSEC2, IRS2, IRX6, ISG20L2, ISY1-RAB43, ITGA4, ITGA9, ITGAD, ITPKA, ITPR1, IYD, JADE2, JAK3, JCAD, JPH1, JSRP1, KALRN, KBTBD11, KCNA1, KCNAB2, KCNB1, KCND3, KCNG3, KCNH1, KCNH3, KCNH4, KCNIP2, KCNIP3, KCNIP4, KCNJ1, KCNK1, KCNK12, KCNK13, KCNK15, KCNK4, KCNMA1, KCNN1, KCNN2, KCNN3, KCNN4, KCNQ2, KCNQ5, KCNS1, KCNS2, KCNT1, KCNV1, KCTD1, KCTD16, KDELR3, KIAA0513, KIAA1549L, KIAA1614, KIAA1671, KIAA2012, KIF17, KIF24, KIF9, KIRREL2, KLHL10, KLK2, KLK5, KNCN, KNDC1, KRT7, KRT81, KRT83, KRT86, KRTAP5-9, KRTDAP, KSR2, KY, LAMB1, LAMP5, LCN15, LCN8, LDB2, LDLRAD1, LGI4, LHFPL5, LHFPL7, LIN7A, LINGO3, LIPC, LMTK2, LNX1, LONRF1, LONRF2, LRATD1, LRCOL1, LRFN2, LRRC2, LRRC43, LRRC53, LRRC9, LRRK2, LRRTM4, LTBP2, LTK, LURAP1, LYZL1, LYZL4, LZTS1, LZTS3, M1AP, MAEL, MAFK, MAL2, MALL, MAMSTR, MAN1A1, MAN1C1, MAOB, MAP3K5, MAPK11, MAPK13, MAPK4, MARCHF10, MAST3, MAT1A, MB, MBNL2, MC2R, MCHR2, MCOLN2, MCOLN3, MDGA1, MDH1B, MED12L, MEF2D, MEI1, MEIS3, MEP1A, MFAP5, MGAT5B, MGP, MICAL2, MINDY4B, MLIP, MLLT1, MLXIPL, MMP17, MNMIP1, MORN1, MORN3, MOV10L1, MOXD1, MPL, MPP4, MPP7, MR1, MRLN, MRPS22, MRTFB, MS4A8, MSANTD1, MST1R, MTA3, MTHFD1, MTMR12, MTUS2, MUC12, MUC19, MUC5B, MUC6, MX2, MYBBP1A, MYH4, MYH8, MYH9, MYLK3, MYO15A, MYO18B, MYO1A, MYO1B, MYO5C, MYO7B, MYOM2, MYOZ2, N4BP2L1, NAF1, NAGPA, NCBP2L, NCEH1, NCOR2, NCR3LG1, NDFIP2, NDOR1, NDST3, NECAB1, NECTIN1, NECTIN3, NEDD9, NEK2, NEURL1, NFILZ, NGEF, NHSL2, NHSL3, NIBAN2, NIN, NIPAL2, NLK, NLRP11, NLRP8, NLRX1, NME5, NNMT, NOBOX, NOS2, NOXA1, NPAS2, NPAS4, NPHP1, NPHP4, NPIPA3, NPR1, NPTX1, NPTX2, NR4A1, NR4A3, NR5A1, NRAP, NRG4, NRN1, NTN5, NTRK1, NTRK3, NUTM2F, NWD2, OLFM4, ONECUT2, OPN1LW, OPN3, OPN4, OPRD1, OR13A1, OR14I1, OR2D2, OR51E2, OR6A2, OR9Q1, OSTF1, OTOF, OTOG, OTOGL, OTOP3, OXGR1, P2RX2, P2RX3, P2RX7, P3H4, PABPN1L, PADI4, PAK1, PANX3, PATE2, PAX2, PAX5, PCDH7, PCED1B, PCGF6, PCSK1, PCSK2, PDE1B, PDE2A, PDE4C, PDE6H, PDE7B, PDE8B, PDGFD, PDIA5, PDP1, PDZD2, PDZD7, PEBP4, PEPD, PER1, PER2, PFKFB3, PGBD5, PGC, PHACTR1, PHYHIP, PI4KA, PIP4K2C, PITPNM2, PKDCC, PKIG, PKNOX2, PKP3, PLA2G2C, PLA2G4A, PLA2G4D, PLA2G4E, PLA2G7, PLCH2, PLEKHA2, PLEKHA6, PLEKHG5, PLPP7, PLXNA2, PNMA5, PNMT, POLN, POTEH, POU2F2, PPARGC1B, PPFIA4, PPIP5K1, PPL, PPM1L, PPP1R16B, PPP1R7, PPP2R2C, PPP4R4, PPP6R1, PRB1, PRB2, PRICKLE1, PRKAG2, PRKCB, PRKCD, PRKCG, PRMT9, PRODH2, PROSER3, PRR15L, PRRX2, PRSS3, PRTN3, PSRC1, PTGES, PTGIR, PTGS2, PTH2R, PTK2B, PTPN3, PTPN5, PTPRQ, PTPRR, PWWP2B, PWWP3B, PXYLP1, QTGAL, R3HDM1, RAB11FIP1, RAB17, RAB37, RAB40C, RAD51AP2, RAD54L, RADX, RANBP2, RAP1GAP2, RAPGEF5, RAPGEFL1, RARA, RASA3, RASAL1, RASGEF1A, RASGRF1, RASGRF2, RASIP1, RASL11A, RAVER1, RBBP8NL, RBFOX3, RBPJL, RCAN2, RDH8, RELB, REN, RFC5, RFPL2, RFPL3, RFT1, RFTN1, RFX2, RFX6, RFX8, RGN, RGPD6, RGPD8, RGS14, RGS22, RGS4, RGS6, RGS7, RHCG, RHEBL1, RHOBTB2, RHPN1, RIBC2, RILPL1, RILPL2, RIMBP2, RIMS3, RIN1, RIPK2, RIPPLY3, RLIG1, RMDN2, RNF212, ROPN1L, ROS1, RRP12, RSPH1, RSPH10B, RSPH10B2, RSPH3, RSPO1, RTKN2, RTN4RL1, RTN4RL2, S100A7, SAA2, SACK1D, SACK1F, SAMD13, SBSN, SCAI, SCGB3A2, SDCBP2, SDR16C5, SDR42E2, SDR9C7, SEC14L3, SEC14L5, SEC24D, SELP, SEMA5B, SEPTIN9, SERPINA11, SERPINE2, SERPINE3, SERTM1, SGPP2, SH2B3, SH2D5, SH2D6, SH3BGRL2, SH3BP1, SH3GL1, SH3GL2, SH3RF2, SHANK3, SHC3, SHCBP1, SIAE, SIAH2, SIDT1, SIPA1L1, SIRPG, SKOR1, SLAMF6, SLC12A1, SLC12A8, SLC22A1, SLC22A10, SLC22A13, SLC22A14, SLC22A24, SLC22A25, SLC22A6, SLC22A8, SLC22A9, SLC24A4, SLC25A2, SLC25A21, SLC25A41, SLC25A45, SLC26A8, SLC29A3, SLC2A12, SLC35D4, SLC35F3, SLC37A1, SLC38A8, SLC39A11, SLC43A1, SLC46A2, SLC49A3, SLC4A11, SLC5A1, SLC5A4, SLC60A1, SLC6A4, SLC6A6, SLC6A7, SLC8A2, SLCO2A1, SLCO4A1, SLIT3, SMAD3, SMCO1, SMIM24, SNAP25, SNAPC4, SNED1, SNTB2, SNX33, SNX8, SOAT2, SOHLH1, SORBS2, SORCS1, SOWAHA, SOWAHB, SPA17, SPACA3, SPAM1, SPANXN4, SPATA2L, SPDYC, SPECC1, SPEF1, SPEF2, SPINT1, SPMAP2, SPMIP2, SPO11, SPOCD1, SPON2, SPRED2, SPRED3, SPTBN2, SPTBN4, SPTY2D1, SRRM3, SSBP4, SSMEM1, SSTR5, SSUH2, ST6GALNAC5, ST8SIA5, STAMBPL1, STAT4, STAT6, STEAP1, STEAP2, STEAP3, STRC, STXBP5L, STYK1, SULT1A1, SULT1A2, SV2B, SYCE3, SYN3, SYNGR4, SYNJ2, SYNPO, SYNPO2, SYT12, SYT7, SYTL2, TAC4, TAF4B, TAF7L, TAFA1, TAMALIN, TBC1D1, TBC1D10C, TBC1D26, TCERG1L, TCL1B, TCP11, TDRD12, TERB1, TERT, TESC, TESPA1, TEX29, TFAP2E, TGFBI, TGM3, TGM7, THBS3, THPO, TINAG, TM4SF5, TMEM120B, TMEM132D, TMEM132E, TMEM143, TMEM178B, TMEM179, TMEM232, TMEM266, TMEM38A, TMEM39B, TMEM52B, TMEM86B, TMOD1, TNFRSF11A, TNFRSF11B, TNFRSF14, TNFRSF18, TNFRSF25, TNFRSF4, TNNC2, TNNI1, TNNT2, TNS4, TONSL, TOPAZ1, TP53AIP1, TP53TG3C, TPD52L1, TPRG1, TRAF3, TRERF1, TRIM11, TRIM14, TRIM17, TRIM49D1, TRIM54, TRIM72, TRIM77, TRIM9, TRPV3, TSLIG3C, TSPAN19, TSPEAR, TTC12, TTC24, TTC34, TTC6, TTC8, TTLL11, TUB, TVP23A, TWIST1, TWIST2, TYRO3, TYSND1, TYW1, UBL4B, UBXN10, UMODL1, UNC13A, UNC5A, UROC1, USP2, USP43, VAX2, VENTX, VGLL4, VIPR1, VIT, VPS37C, VSNL1, VWA3A, VXN, WDR64, WDR93, WFDC10A, WFDC11, WFDC6, WFDC8, WFDC9, WFIKKN1, WNT2, WNT3, WNT3A, WNT6, WNT7A, WNT8A, WNT9B, WT1, XCL1, XKR9, XPNPEP2, XRCC2, ZBBX, ZBTB46, ZBTB7C, ZC3H12D, ZDHHC23, ZER1, ZFAT, ZFPM2, ZFYVE28, ZNF19, ZNF208, ZNF273, ZNF331, ZNF365, ZNF469, ZNF500, ZNF534, ZNF541, ZNF683, ZNF697, ZNF787, ZNF831, ZNF846, ZNF878, ZP4, ZRANB3

Column: mmc3.xlsx-Table_S3-Unnamed_17
Genes (1235): AACS, AADACL4, ABCC12, ABCC3, ABHD12B, ACTN1, ADAM11, ADAM19, ADAM29, ADAM8, ADAMTS16, ADAMTS3, ADAMTS8, ADCYAP1, ADGRB2, ADGRF5, ADIG, ADRA1D, ADRA2C, ADRB1, ADRB3, AGAP2, AGBL4, AGRN, AGRP, AIFM2, AJAP1, AKAP5, ALDH8A1, ALKAL1, ALKAL2, ALKBH6, ALPL, AMDHD2, AMN, AMY2A, ANKDD1B, ANKRD1, ANKRD18B, ANKRD24, ANKRD30A, ANKRD30B, ANKRD33B, ANKRD34C, ANKRD49, ANKS4B, ANO3, ANTXR2, ANXA11, AP1S3, APLF, APOB, APOL2, AQP9, ARC, ARG1, ARGFX, ARHGAP10, ARHGAP26, ARHGAP32, ARHGEF28, ARHGEF3, ARK2C, ARL6, ARMC2, ARMC3, ARPP19, ARPP21, ARRDC2, ART3, ART5, ASAP1, ASB18, ASB2, ASCL2, ASCL5, ASGR2, ASIC2, ASNS, ASPHD2, ASXL3, ATF7IP2, ATOH7, ATP2B1, ATP2B2, ATP4A, ATRNL1, ATXN7L2, AUNIP, AVP, AZIN2, B3GNT2, B4GALNT1, B4GALT2, B9D1, BAAT, BACE2, BAIAP2, BATF3, BCKDHA, BCO1, BDNF, BEGAIN, BHLHE40, BHMT2, BICC1, BIRC7, BMAL2, BMP8A, BPIFA2, BRINP1, BRINP2, BRINP3, BSN, BTBD3, BTC, C10orf67, C11orf97, C12orf42, C13orf42, C14orf132, C1QL2, C1QL3, C1orf115, C1orf116, C2CD2L, C2CD4C, C2orf80, C3orf52, C3orf80, C4orf50, C4orf54, C5AR1, C5orf47, C5orf58, C6orf141, C8orf90, CA10, CA11, CA4, CA7, CABCOCO1, CABP1, CACNA1C, CACNA1F, CACNA1G, CACNA1I, CACNA1S, CACNB1, CACNB3, CACNG3, CADPS2, CALB1, CALHM1, CALHM2, CALML6, CAMK1, CAMK2A, CAMK2B, CAMK2N1, CAMK4, CAMKK1, CAMKK2, CAPN12, CAPS2, CARNMT1, CARTPT, CASP1, CASQ1, CATSPERB, CATSPERZ, CAV2, CBARP, CBLN2, CCDC158, CCDC166, CCDC178, CCDC192, CCDC24, CCDC30, CCDC34, CCDC85A, CCDC87, CCIN, CCKBR, CCL28, CCNO, CCNYL1, CCPG1, CD200R1, CD226, CD28, CD8A, CD96, CDC20, CDC40, CDC6, CDCP2, CDH10, CDH11, CDH12, CDH18, CDH22, CDH6, CDH8, CDK20, CDK5R2, CDK9, CDKL5, CDYL2, CEBPA, CEBPB, CELA3A, CELF2, CELF5, CELF6, CELSR1, CEP126, CERKL, CES4A, CFAP107, CFAP119, CFAP20DC, CFAP221, CFAP299, CFAP43, CFAP44, CFAP46, CFAP52, CFAP54, CFAP57, CFAP58, CFAP61, CFAP65, CFAP73, CFAP74, CFAP92, CFAP95, CFAP96, CGA, CHD5, CHN1, CHRDL2, CHRM3, CHST13, CIB1, CIB4, CIDEC, CIMAP2, CIMIP2C, CIMIP5, CIMIP6, CKMT2, CLBA1, CLDN16, CLEC10A, CLK4, CLRN1, CLRN3, CLSPN, CLXN, CMTM2, CMTM4, CNGB1, CNKSR2, CNTN3, CNTN4, COG1, COL10A1, COL23A1, COL24A1, COL5A1, COL5A2, COLEC10, CORO1A, CORO6, COX7A2L, CPNE4, CPNE6, CPNE8, CPNE9, CPXM2, CRACDL, CREG2, CROT, CRYBA2, CRYBA4, CRYBB1, CRYBB3, CRYM, CSMD1, CT55, CTNNAL1, CTXN3, CUL9, CUX2, CX3CL1, CYP1B1, CYP24A1, CYP2C19, CYP2D6, CYP2E1, CYP2U1, CYP46A1, CYP4A22, CYP4F2, CYP4X1, CYP4Z1, CYP8B1, CYS1, CYSRT1, DAW1, DBNDD1, DCAF6, DCAF8L2, DCDC1, DCDC2, DCLK1, DCLK3, DDN, DDRGK1, DEFB131A, DEFB134, DEFB135, DENND3, DES, DGAT2, DGKA, DGKB, DGKZ, DHRS4L2, DIAPH2, DLG4, DLGAP2, DLGAP3, DLK2, DMGDH, DMRT3, DMTN, DNAAF1, DNAAF11, DNAAF19, DNAAF6, DNAH14, DNAH5, DNAH6, DNAH7, DNAI4, DNAJB13, DNAJB5, DNAJC5G, DOC2A, DOK6, DPT, DPYS, DRC11, DRC2, DRC7, DRD1, DRGX, DRP2, DSC1, DSG1, DSG3, DTWD1, DUSP6, DUSP7, DYRK3, DZIP3, E2F3, EFCAB6, EFCC1, EFHC2, EFNA5, EFR3B, EGF, EGR1, EGR2, EGR3, EGR4, EIF3CL, ELANE, ELMOD1, ELOVL3, EME2, EML6, EMX1, ENC1, ENTHD1, EPB41L2, EPB41L3, EPB41L4B, EPHA10, EPHA3, EPHA4, EPHA5, EPHA6, EPHX4, ERC2, ERFE, ERICH3, ERICH6, ERICH6B, ESR1, ETS2, EXPH5, EXTL1, EYS, F5, FADS3, FAM110C, FAM153A, FAM162B, FAM163A, FAM181A, FAM194C, FAM237A, FAT3, FBLN7, FBXL16, FBXO10, FBXO32, FBXO34, FBXW7, FER1L6, FETUB, FFAR4, FGF23, FGF5, FHIP1B, FHL2, FKBP1A, FLACC1, FMN1, FMNL1, FNDC9, FPR2, FREM3, FRMD6, FRMPD2, FRZB, FSIP1, FST, FSTL4, FTCD, FXYD2, FXYD5, FYB2, FYRD1, FZD1, G6PC1, GABRA2, GABRA3, GABRA4, GABRA6, GABRB3, GABRD, GALNT3, GALNT5, GALNT9, GALNTL5, GALR3, GBA1, GC, GCNT4, GDA, GFRA4, GGN, GJB3, GLB1L3, GLCE, GLIS1, GLRA3, GLRB, GLT8D2, GNAT2, GNB5, GNG13, GOLT1B, GOT1L1, GPAT2, GPATCH2, GPC6, GPR156, GPR160, GPR171, GPR26, GPR45, GPR55, GPR63, GPR68, GPR78, GPR87, GPX3, GRB14, GRHL1, GRHL3, GRIA3, GRIA4, GRIN2A, GRIN2B, GRM1, GRM2, GRM5, GRM7, GSG1L, GSTA1, GSTO2, GUCY1A2, GULP1, GYPB, GYPE, H2BW2, HABP2, HCRTR1, HDAC9, HDC, HDIP1, HECTD2, HECW1, HHLA2, HIGD2B, HIPK4, HMHB1, HOMER1, HOPX, HORMAD1, HPCAL1, HRCT1, HRH2, HS6ST2, HS6ST3, HSD17B2, HSFY2, HTR2A, HTR3B, HTR4, HTR6, HYDIN, ICAM5, IDO2, IFT122, IFT57, IGSF10, IL17REL, IL2RA, IL34, IL36R, IL9R, ILDR2, INF2, INHA, INHBA, INKA2, INSL5, INSYN2B, IPO5, IQCH, IQSEC2, IRX6, ITGA4, ITGA9, ITPKA, ITPR1, IYD, JAG2, JCAD, JPH1, JPH4, JSRP1, KALRN, KBTBD11, KCNA1, KCNA4, KCNB1, KCNB2, KCNG1, KCNG3, KCNH1, KCNH3, KCNH4, KCNH5, KCNIP3, KCNIP4, KCNJ1, KCNJ4, KCNJ6, KCNJ9, KCNK1, KCNK12, KCNK13, KCNK4, KCNN2, KCNQ5, KCNS1, KCNS2, KCNV1, KCNV2, KCTD1, KCTD16, KCTD17, KCTD4, KHDRBS2, KIAA0753, KIAA1549L, KIAA2012, KIF12, KIF17, KIF24, KIF9, KIFC2, KIRREL3, KLF10, KLF8, KLHL10, KLHL2, KLHL41, KLK5, KLRC1, KMT5A, KNCN, KREMEN2, KRT5, KRT7, KRT78, KRT81, KRT83, KRT86, KRTCAP2, KSR2, LAMB1, LANCL2, LASP1NB, LCN15, LCN8, LDB2, LECT2, LGALS2, LGI4, LIMD2, LIMS2, LIN28B, LINGO1, LINGO2, LINGO3, LIPC, LIPM, LMTK2, LNX1, LOC124902694, LOC730098, LONRF2, LPCAT4, LRFN5, LRRC18, LRRC52, LRRC53, LRRC66, LRRC9, LRRIQ1, LRRK1, LRRK2, LRRTM4, LRTM2, LTBP4, LTK, LURAP1, LYZL4, LZTS1, M1AP, MAEL, MAFK, MAL2, MALL, MAMLD1, MAN1A1, MAN1C1, MANSC1, MAOB, MAPK11, MAPK15, MAPK4, MARCHF10, MAST3, MAST4, MATK, MCHR2, MCOLN3, MDH1B, MDP1, MED12L, MED8, MEFV, MEIS3, MGAT5B, MGP, MICAL2, MLF1, MLIP, MMD, MMP7, MOGAT2, MOV10L1, MPL, MPP4, MRLN, MRPL41, MRTFB, MS4A13, MS4A8, MTA3, MTARC2, MTMR12, MTNR1B, MTUS2, MUC15, MUC19, MUC5B, MUC6, MYB, MYH10, MYH4, MYH9, MYL5, MYO18B, MYO5C, MYOM2, MYSM1, NAA11, NAB2, NACC1, NAGPA, NALF1, NBPF6, NCBP2L, NCEH1, NDFIP2, NDST3, NECAB1, NECTIN1, NECTIN3, NEGR1, NEK10, NEK2, NEURL1, NEURL1B, NEUROD1, NGEF, NIN, NIPAL2, NLK, NME5, NME7, NOS2, NOXA1, NPAS2, NPHP1, NPIPB12, NPPA, NPTX2, NPTXR, NPY1R, NR4A1, NR5A1, NREP, NRG1, NRG4, NRGN, NRN1, NT5DC4, NTNG1, NTRK3, NUMBL, NUPR2, NWD2, OLFM1, OLFM3, OLFM4, ONECUT2, OPCML, OPRD1, OR14I1, OR2AJ1, OR2D2, OR2L13, OR2W3, OR52A1, OR9Q1, OTOGL, OTUB2, OXGR1, P2RX2, P2RY14, P3H2, PABPN1, PABPN1L, PADI4, PAH, PAK1, PAK5, PALMD, PAPSS2, PASK, PATE2, PAX2, PCDHB8, PCED1B, PCSK1, PDE10A, PDE1B, PDE2A, PDE4C, PDE6H, PDE7B, PDIA5, PDP1, PDXP, PDZD2, PEPD, PEX5L, PGBD5, PGLYRP1, PHACTR1, PHEX, PHF24, PHLDA2, PHYHIP, PI15, PIK3C2G, PIM3, PIN1, PIP4K2C, PITPNM2, PKDCC, PLA2R1, PLAAT5, PLCB1, PLCD3, PLCH2, PLCL2, PLEKHF2, PLS1, PLXNA1, PLXND1, PNMA3, PNMA5, PNMT, POLN, POLR3G, PPARG, PPARGC1B, PPEF1, PPFIA2, PPIP5K1, PPM1L, PPP1R14C, PPP1R42, PPP2R2C, PPP4R4, PRB1, PRB2, PRDM7, PRDM8, PRICKLE1, PRKAA2, PRKAG2, PRKCB, PRKCD, PRKCI, PRKG2, PRMT8, PRPS2, PRR15L, PRRT2, PRRT3, PRRX2, PRSS3, PRTN3, PSRC1, PSTPIP1, PTCHD1, PTGER3, PTGS2, PTK2B, PTPN11, PTPN3, PTPRB, PTPRD, PTPRF, PTPRQ, PTPRR, PUM3, PWWP3B, PYDC1, PYGL, PYHIN1, QTGAL, R3HDM1, RAB11FIP1, RAB17, RAB23, RAB36, RAB37, RAB40C, RAD51AP2, RAD54L, RAET1G, RAET1L, RAP1GAP, RAP1GAP2, RAPGEF5, RAPGEFL1, RARA, RARB, RASAL1, RASGEF1A, RASGRF1, RASGRP1, RASL10A, RASL11A, RAVER2, RBBP8NL, RBFOX1, RBM24, RBPJL, RCOR2, RDH10, RDH8, RECQL4, REN, RERGL, RFC3, RFPL2, RFTN1, RFX3, RFX6, RFX8, RGPD2, RGPD6, RGPD8, RGS14, RGS22, RGS4, RGS6, RGS7, RHOBTB1, RHOBTB2, RHPN1, RIIAD1, RILPL2, RIMBP2, RIMS1, RIN1, RNF112, ROCK2, ROPN1, ROS1, RPGRIP1L, RPRML, RSPH1, RSPH10B, RSPH10B2, RSPH3, RTKN2, RTN4R, RTN4RL1, RTN4RL2, RTP1, RUNDC3A, RYR2, RYR3, SAA1, SAA2, SACK1F, SACK1H, SAMD3, SBK2, SCAI, SCN3B, SCN5A, SCN8A, SDR16C5, SDR9C7, SELP, SERPINA11, SERPINB13, SERPINB2, SERPINE2, SERPINI1, SERPINI2, SERTM1, SGMS2, SGPP2, SH2D5, SH3BGRL2, SH3GL2, SH3RF2, SHANK2, SHCBP1, SHISA7, SHROOM3, SI, SIAE, SIDT1, SIPA1L1, SIRPD, SKAP2, SKIL, SLC12A1, SLC12A5, SLC12A8, SLC16A7, SLC17A6, SLC17A7, SLC22A10, SLC22A24, SLC22A25, SLC22A8, SLC22A9, SLC25A37, SLC25A45, SLC26A8, SLC27A2, SLC2A13, SLC30A3, SLC30A8, SLC35D4, SLC36A1, SLC39A14, SLC5A1, SLC60A1, SLC6A7, SLC8A2, SLCO2A1, SLIT3, SMAD3, SMIM10L2A, SMIM10L2B, SMIM36, SMLR1, SMN1, SMN2, SNED1, SNTB2, SNX10, SNX8, SOHLH1, SORBS2, SORL1, SOWAHA, SOX30, SPA17, SPAG6, SPAM1, SPATA2L, SPATA31G1, SPEF1, SPEG, SPHKAP, SPIB, SPMAP2, SPMIP2, SPMIP9, SPON2, SPP2, SPPL2C, SPRED1, SPTB, SPTBN2, SSBP4, SSTR5, SSX2IP, ST6GALNAC5, ST8SIA3, STARD4, STK31, STK32C, STON1-GTF2A1L, STRADA, STRC, STRIP2, STUM, STX16, STX1A, STXBP5L, STYK1, SULT1A2, SULT1A3, SV2B, SYNPO, SYNPO2, SYT3, SYT7, SYTL2, TACSTD2, TAF4B, TAF7L, TAFA1, TAFA2, TAMALIN, TARBP1, TBC1D26, TC2N, TCAP, TCERG1L, TCTN2, TDRD5, TECTA, TEDC1, TEK, TEKTL1, TENM2, TENT5B, TERT, TESC, TESPA1, TEX29, TGFBR3L, TGM3, THBS1, THBS3, THPO, TIE1, TINAG, TIPE1, TLE1, TMEM117, TMEM121B, TMEM132D, TMEM158, TMEM196, TMEM200A, TMEM207, TMEM215, TMEM232, TMEM266, TMEM271, TMEM38A, TMEM39B, TMEM40, TMEM67, TMOD1, TMPRSS7, TNFRSF11A, TNFRSF14, TNFRSF4, TNFSF13B, TOLLIP, TOM1L1, TOP6BL, TP53AIP1, TP53TG3C, TP63, TPBG, TPO, TPRG1, TRAF5, TRAPPC5, TRIM17, TRIM49D1, TRIM54, TRIM58, TRIM72, TRIM9, TSGA10, TSPAN19, TSPYL6, TTC23L, TTC6, TUBGCP4, TUNAR, TWIST1, TWIST2, TXK, TYRO3, UGT2B7, ULBP2, UNC5A, UPP2, UROC1, USP12, USP43, VIPR1, VIT, VN1R2, VPS13A, VSNL1, VTCN1, VWA3A, VXN, WASF1, WDR49, WDR62, WDR64, WDR86, WFDC10A, WFDC6, WFDC8, WFDC9, WFIKKN1, WFIKKN2, WNT10A, WNT10B, WNT2, WNT6, XYLT1, YBX2, YJEFN3, ZBBX, ZBTB46, ZBTB7C, ZC3H12D, ZDBF2, ZDHHC14, ZDHHC23, ZDHHC8, ZFPM2, ZFY, ZFYVE28, ZNF19, ZNF215, ZNF365, ZNF385B, ZNF449, ZNF469, ZNF541, ZNF605, ZNF697, ZNF831, ZNF846, ZNF878, ZNG1F, ZRANB3, ZSWIM2, ZWINT

Column: mmc3.xlsx-Table_S3-Unnamed_19
Genes (1229): AARD, AASDHPPT, ABHD12B, ABHD13, ABI3BP, ACKR1, ACKR2, ACOD1, ACOT12, ACTN1, ACTR3B, ACVR1C, ADAD1, ADAM11, ADAM21, ADAM29, ADAMTS16, ADAMTS2, ADAMTS8, ADCY1, ADCY10, ADCYAP1, ADGRG5, ADGRL2, ADO, AEN, AGAP2, AGRP, AICDA, AIRE, AJAP1, AKAP19, AKAP5, ALKAL2, ALOX12, ALOX15, ALOX15B, AMBP, AMN, ANGPTL5, ANKDD1A, ANKRD1, ANKRD18B, ANKRD30A, ANKRD33, ANKRD46, ANKRD49, ANKRD65, ANKS4B, ANO3, ANTXR2, AP1G2, AQP7, ARGFX, ARHGAP18, ARHGDIA, ARHGDIG, ARHGEF16, ARHGEF33, ARL4A, ARL6, ARLN, ARMC3, ARPC5, ARPC5L, ARPP19, ARPP21, ART5, ARTN, ASB17, ASB18, ASCL2, ASCL4, ASGR2, ASIC2, ASPHD2, ASXL3, ATF7IP2, ATP23, ATP2B4, ATP6AP2, ATXN7L3B, AZIN2, B3GNT2, B4GALT2, BAG2, BAIAP2, BARX2, BBLN, BCL2L10, BCO1, BEGAIN, BHLHE22, BHLHE40, BHMT, BIRC7, BLOC1S6, BNC1, BNIP5, BPIFB1, BRINP3, BRK1, BSND, C10orf67, C10orf95, C11orf42, C12orf42, C14orf132, C16orf95, C1QL3, C1QTNF8, C1orf115, C1orf216, C1orf226, C1orf52, C1orf53, C22orf31, C2CD4C, C2CD4D, C2orf80, C3orf49, C3orf80, C4orf50, C4orf54, C5AR1, C5orf24, C5orf47, C6orf141, C8orf90, C9orf57, CA10, CA11, CABCOCO1, CACNA1F, CACNA1I, CACNA2D1, CACNB3, CACNG3, CADM3, CALB2, CALHM6, CALM1, CALM2, CALM3, CALML6, CAMK2A, CAMK2B, CAMK2N1, CAMK2N2, CAMKK2, CAMKV, CAPSL, CARTPT, CASP1, CASQ1, CATSPERB, CAV1, CAV2, CAV3, CBLN2, CBLN3, CBX6, CCBE1, CCDC110, CCDC122, CCDC146, CCDC148, CCDC158, CCDC167, CCDC172, CCDC178, CCDC179, CCDC181, CCDC192, CCDC30, CCDC34, CCDC74B, CCDC85B, CCDC85C, CCDC88C, CCIN, CCKBR, CCL2, CCN3, CCN6, CCNO, CCR6, CD200R1, CD300LF, CD36, CD8A, CD96, CDC6, CDH12, CDH13, CDH18, CDH22, CDH8, CDK5R1, CDK5R2, CDK9, CDKN2D, CDYL2, CEBPA, CEBPB, CELF2, CELF6, CELSR1, CEP126, CERKL, CETN2, CFAP100, CFAP107, CFAP20DC, CFAP210, CFAP221, CFAP251, CFAP299, CFAP300, CFAP43, CFAP52, CFAP54, CFAP57, CFAP58, CFAP61, CFAP65, CFAP73, CFAP90, CFAP92, CFAP96, CHCHD7, CHGB, CHMP3, CHN1, CHP1, CHRDL2, CHRM1, CHRNA3, CHST1, CHST8, CHST9, CIMAP2, CIMIP2C, CIMIP6, CKM, CLBA1, CLDN16, CLDN18, CLEC19A, CLEC2A, CLIC5, CLIC6, CLPSL2, CLRN3, CLSPN, CLUL1, CLXN, CMBL, CMTM2, CMTM4, CNBD1, CNGA4, CNGB1, CNIH2, CNKSR2, CNPY1, CNRIP1, CNTD1, CNTN3, COA6, COL24A1, COL6A5, COL6A6, COPRS, CORO1A, COX7A2L, COX7C, CPA5, CPLX2, CPNE4, CPNE6, CPNE8, CPO, CPVL, CPXM2, CRACDL, CREG2, CRHR1, CRIP2, CRISP1, CRYBA2, CRYBG3, CRYGA, CRYGB, CRYM, CTXN1, CTXN3, CUX2, CUZD1, CX3CL1, CYB561D1, CYP1B1, CYP27C1, CYP2C19, CYP2E1, CYP3A4, CYP46A1, CYP4A22, CYS1, CYSRT1, CYTL1, DAB1, DACT1, DAW1, DBH, DCAF12L1, DCDC1, DCLK3, DDN, DEFB126, DENND2C, DES, DEUP1, DHRS4L2, DIAPH2, DIAPH3, DIRAS2, DLEC1, DLG4, DLGAP2, DMTN, DNAAF19, DNAAF4, DNAAF8, DNAH3, DNAH5, DNAH7, DNAI1, DNAI3, DNAJB13, DNAJC12, DNAJC5G, DNAL1, DOC2A, DOC2B, DOK6, DPF1, DPT, DPYD, DPYS, DRAXIN, DRC2, DRC7, DRD1, DSC2, DSG2, DSG3, DSPP, DTWD1, DUOX1, DUOXA1, DUSP13B, DUSP19, DUSP23, DUSP26, DUSP7, DUSP9, DYNC1I1, DYNLRB2, DYRK3, DYTN, DZIP3, E2F8, EBPL, ECHDC3, ECT2L, EEF1A2, EEIG2, EFCAB12, EFCC1, EFHC2, EFNB3, EGR3, EGR4, EIF1, EIF4A2, EIF4E1B, ELK1, ELMOD1, EMID1, EMX1, ENC1, ENKUR, ENPP5, ENTHD1, EPB41L4B, EPCAM, EPDR1, EPHA3, EPHA4, EPHA5, EPHA6, EPHX4, EPS8L3, ERFE, ERICH3, ERICH6B, ERVMER34-1, ERVV-2, ESPNL, ESRP1, EXOC3L4, EXTL1, EYS, F2RL3, F5, FADS3, FAM110C, FAM153A, FAM163A, FAM163B, FAM184B, FAM187B, FAM209B, FAM237A, FAM43A, FAM9C, FAT4, FATE1, FBXL16, FBXL8, FBXO34, FBXO41, FBXW12, FBXW7, FCRL3, FCRL6, FFAR4, FGF5, FHL3, FILIP1, FKBP14, FKBP1A, FLACC1, FLG, FLG2, FMN1, FMNL1, FNDC8, FNDC9, FPR2, FREM3, FRRS1L, FRZB, FSHR, FSTL4, FTH1, FUT3, FXYD5, FXYD7, FZD1, GABRA2, GABRA3, GABRA4, GABRA5, GABRD, GAGE10, GALNT3, GALR3, GAP43, GARIN1B, GDA, GDAP1, GDF6, GGACT, GHITM, GLIS3, GLRA3, GLT8D2, GMFB, GNAT2, GNG3, GOLT1A, GP6, GPC6, GPR132, GPR153, GPR156, GPR160, GPR22, GPR26, GPR27, GPR45, GPR63, GPR68, GPR88, GPRIN1, GPRIN2, GRAMD1C, GRAMD4, GRB14, GREM1, GRIA4, GRM1, GRM2, GRM7, GRP, GSG1L, GUCA1A, GUCY1A2, GUCY1B1, GUCY2F, GULP1, GYPB, GYPE, H2AC25, H2BW2, HABP2, HAUS7, HCAR1, HCRTR1, HDIP1, HENMT1, HHIPL1, HIPK4, HLF, HMCN2, HNF1A, HNRNPH2, HOOK1, HPCA, HPCAL1, HPCAL4, HPGD, HRH2, HS6ST1, HS6ST3, HSD17B2, HTR1A, HYDIN, ICAM5, IDS, IFNAR2-IL10RB, IGFBP4, IGFBP5, IGFL4, IGSF23, IGSF8, IL13RA2, IL17REL, IL34, IL4, IL5RA, ILDR2, INHBA, INKA2, INMT, INSL5, IQANK1, IQCH, IQSEC2, IRX6, ISLR2, ISM1, ITGA4, ITIH2, ITPKA, ITPR1, ITPRIPL1, JPH4, KALRN, KBTBD6, KCNA4, KCNG1, KCNG3, KCNH3, KCNH4, KCNH5, KCNH7, KCNIP4, KCNJ12, KCNJ4, KCNJ6, KCNJ9, KCNK10, KCNK13, KCNK4, KCNN3, KCNS2, KCNV1, KCNV2, KCTD16, KCTD17, KCTD4, KIAA1549L, KIAA2012, KIF12, KIF17, KIF21B, KIF24, KIF9, KIRREL2, KLF10, KLF16, KLHL1, KLHL31, KLHL34, KLHL4, KLK5, KLRD1, KREMEN1, KRT31, KRT33B, KRT5, KRTAP5-10, KSR2, L3MBTL3, LAMB1, LAMP3, LANCL2, LASP1NB, LCN2, LDAF1, LDB2, LDHA, LEFTY1, LEP, LGALS13, LGALSL, LGI4, LHCGR, LIMS2, LIN7C, LINGO1, LINGO2, LIPC, LIPM, LMO3, LMO4, LNX1, LOC107986837, LOXL1, LOXL2, LPA, LRFN5, LRGUK, LRRC18, LRRC2, LRRC53, LRRC57, LRRIQ1, LRRK1, LRRTM4, LRTM3, LSM11, LTBP4, LTK, LVRN, LY6E, LZTS1, MAEL, MAL2, MALRD1, MAN1C1, MAOB, MAP3K19, MAPK1, MAPK15, MAST3, MATK, MATN2, MC2R, MC5R, MCHR2, MCMDC2, MCOLN2, MCOLN3, MCTP1, MCUR1, MDGA1, MDH1B, MED12L, MEIS3, MEOX2, MEPE, MGAT4D, MGAT5B, MIPOL1, MIXL1, MLIP, MLLT11, MMD, MMP17, MMP7, MMRN2, MOGAT2, MOS, MRFAP1L2, MRPL41, MS4A8, MTPN, MTURN, MUC15, MUC6, MYBPC2, MYL1, MYLIP, MYLK, MYO1A, MZT1, NAA11, NACA, NACA2, NANOS2, NAT14, NBPF6, NCBP2L, NCDN, NCEH1, NCR1, NDST3, NECTIN3, NEK2, NEK5, NEURL1B, NEUROD1, NEUROD2, NFE2L3, NGB, NGEF, NME5, NME7, NMRK1, NMUR2, NOS2, NPC1L1, NPHP1, NPHS2, NPIPB7, NPM3, NPTN, NPTX1, NPTXR, NPY1R, NR5A1, NRG4, NRGN, NRN1, NSA2, NT5DC3, NTF3, NTSR1, NUDT11, NUDT4, NUPR2, NWD2, NXNL2, NXPE1, NXPE4, NYX, OCM, OLFM1, OLFM4, OLFML2A, OOEP, OR2L13, OR2W3, OR7D2, OSM, OTOGL, OTUB2, OTULINL, OXGR1, P2RX5, PABIR2, PABPC3, PALMD, PALS2, PAQR9, PATE1, PATE2, PATE4, PCBP1, PCDH8, PCOLCE2, PDE2A, PDE4C, PDP1, PEA15, PFDN5, PGM2L1, PHACTR2, PHEX, PHF24, PHLDA2, PHYHIP, PIANP, PIERCE1, PIK3C2G, PIK3CG, PITPNM2, PJA1, PKDCC, PKIA, PLAAT1, PLAAT5, PLB1, PLCD3, PLCXD2, PLEKHF2, PLEKHG4B, PLEKHN1, PLG, PLK5, PLPPR2, PLPPR4, PLXNA1, PLXND1, PNCK, PNLIPRP3, PNMA1, PNMA5, PNMA8A, PNMT, PODXL, POLE2, POLN, POLQ, POLR2I, POLR3G, POTEF, POU3F1, POU5F1B, PPARG, PPDPF, PPEF1, PPFIA2, PPIAL4G, PPM1N, PPP1R42, PPP2R2C, PPP4R4, PRB1, PRB2, PRDM8, PRKG2, PRLR, PRNP, PROC, PROKR2, PRR16, PRR7, PRRG3, PRRT2, PRRX2, PRSS12, PRSS51, PRXL2B, PSCA, PSRC1, PTCHD1, PTGER3, PTGR1, PTK2B, PTMS, PTP4A1, PTPN3, PTPRF, PTPRQ, PTRHD1, PUM3, PWWP3B, PYDC1, PYGL, R3HDM1, RAB11FIP1, RAB23, RAB36, RAB37, RAB6B, RAB9B, RAD51AP2, RAD54L, RAET1G, RAET1L, RAMP3, RAP1GAP2, RAP2B, RASAL1, RASD1, RASGEF1A, RASL10A, RAX2, RBM24, RBMXL2, RBP4, RCVRN, REC114, REP15, RERGL, RFC3, RFK, RFPL1, RFX3, RGS14, RGS22, RGS4, RHOBTB2, RHOV, RILPL2, RIN1, RIOX2, RIPPLY3, RIT2, RMI2, RND1, RNF2, RPRML, RSPH1, RSPH10B, RSPH3, RSPH9, RTN4R, RTN4RL2, RTP5, RUNDC3A, S100A6, S100A7, S100P, SACK1F, SACK1H, SAMD15, SAMD3, SATL1, SAXO2, SBK2, SBSN, SCN3B, SCN4B, SCN5A, SCOC, SCRG1, SDR16C5, SEL1L2, SEMA3C, SEMA6B, SERPINA11, SERPINI2, SERTAD4, SFRP2, SFRP4, SFT2D2, SFTPA2, SGPP2, SH2D4B, SHANK2, SHCBP1, SHISA7, SIGLEC6, SIRPG, SKAP2, SLA, SLAMF1, SLC10A1, SLC12A3, SLC12A5, SLC16A10, SLC16A7, SLC17A6, SLC17A7, SLC25A52, SLC26A3, SLC26A8, SLC27A2, SLC29A4, SLC30A3, SLC30A8, SLC52A1, SLC5A12, SLC5A7, SLC5A8, SLC60A1, SLC6A15, SLC6A7, SLC7A4, SLC8A2, SLC9C2, SLIT3, SLITRK4, SLN, SMAD3, SMARCE1, SMIM10L2A, SMIM10L2B, SMIM34, SMIM36, SMKR1, SMPD3, SNAI2, SNCA, SNCB, SNCG, SNED1, SNTG2, SNX3, SNX31, SNX32, SORD, SOSTDC1, SOWAHA, SOWAHB, SOWAHC, SOX30, SPA17, SPANXN4, SPARC, SPATA17, SPATA6L, SPDYA, SPEF1, SPEF2, SPHKAP, SPIN2A, SPINK14, SPINT1, SPMIP2, SPMIP3, SPMIP4, SPMIP8, SPMIP9, SPON2, SPPL2C, SPR, SPRN, SPRY1, SPRYD3, SS18L2, SSC5D, SSMEM1, SSTR1, SSUH2, SSX2IP, ST8SIA3, STAB2, STAC, STARD10, STK31, STK32B, STMN2, STON1-GTF2A1L, STUM, STX1A, STYK1, SUB1, SULT1A1, SUMO3, SV2B, SYBU, SYDE2, SYNM, SYNPO, SYT17, SYT3, SYT4, SYT5, TACSTD2, TAF7L, TAFA1, TAFA2, TAGLN2, TAS2R8, TBC1D21, TBC1D26, TBC1D28, TBX22, TC2N, TCAP, TCEAL1, TCEAL8, TCL1A, TCN1, TCP11, TDRD5, TECTA, TEKT1, TEKT5, TEKTL1, TEX48, TEX53, TG, TGFBI, TGFBR3L, THAP1, THBS1, THPO, THRSP, THSD4, TINAG, TIPE1, TM4SF19, TMEM106C, TMEM107, TMEM117, TMEM132A, TMEM158, TMEM177, TMEM196, TMEM200A, TMEM205, TMEM213, TMEM215, TMEM244, TMEM271, TMEM35A, TMEM38A, TMEM52, TMEM54, TMEM59L, TMEM74, TMOD1, TMPRSS12, TMPRSS7, TNFRSF11A, TNFSF13B, TNFSF18, TNNI3, TOGARAM2, TOM1L1, TOMM20, TOMM22, TOMM7, TP63, TPRG1, TPT1, TRAIP, TRARG1, TREML4, TRHR, TRIM11, TRIM17, TRIM22, TRIM5, TRIM54, TRIM58, TRIM69, TRIM72, TRPC4, TRPC5, TSPAN1, TSPAN14, TSPYL1, TSPYL4, TSPYL6, TTC23L, TTC6, TTC9, TTLL8, TUB, TUBA8, TUBB4A, TUBB8B, TUNAR, TWIST1, TWIST2, TXK, TYRO3, UBQLN2, UCHL1, UFC1, UGT2B15, ULBP1, ULBP2, UNC5A, UPK1B, UPP2, UQCRB, URGCP-MRPS24, UROC1, USP12, USP43, USP46, VCX3B, VGLL3, VSNL1, VTCN1, VXN, WASF1, WDR49, WFDC10B, WFIKKN2, WIPF3, WNT10A, WNT10B, WNT8A, WNT9A, WSB2, WWC1, XCL1, XCR1, XG, XKR9, YPEL1, YPEL3, YWHAB, YWHAG, YWHAH, YWHAZ, ZBBX, ZBED11, ZBTB18, ZBTB34, ZDBF2, ZDHHC23, ZDHHC8, ZMAT2, ZMYND10, ZNF19, ZNF273, ZNF365, ZNF518B, ZNF605, ZNF623, ZNF706, ZNF764, ZNF770, ZNF831, ZNF883, ZSWIM2, ZWINT
